Paper: PMC9666759
Source: Rummagene, which extracts columns of genes from supplementary tables. Genes are given as human symbols even where the study used another organism, and not in the table's order.

Column: Table_4.xlsx-Intersecion_of_TFs-Transcription_factor
Caption: Click here for additional data file
Genes (47): ASCL2, BCLAF1, CEBPB, CEBPD, CSRNP1, DDIT3, DNAJC1, EGR1, EOMES, FOS, FOSB, GTF2I, HOXB2, HOXB4, HSF1, ID2, JUN, JUNB, JUND, KLF2, KLF3, KLF6, LEF1, LITAF, MAF1, MAFF, MEF2D, NFATC2, NR1D2, PBX4, RELB, REPIN1, REST, SFPQ, SMAD3, TBX21, THRA, TOX, TSC22D3, XBP1, YBX1, YY1, ZBTB7A, ZEB2, ZFP36L2, ZNF580, ZNF683
